Paper: PMC8214857
Gene lists read by software from the paper's tables and supplementary files (Rummagene). Names were converted to human gene symbols, whatever the organism studied; row order is not kept.

Column: CTM2-11-e453-s001.docx-2-IRGP1
Caption: 1 we collected 1235 BCa patients from nine independent cohorts across different platforms (Tables **S1**)  Supporting Information  Click here for additional data file
Genes (27): ICAM2, LY9, TLR4, CLEC4A, ITGA1, CD3G, NUP107, JAK2, CD96, CCL11, C5, AXL, INPP5D, BIRC5, HLA-DPB1, EGR2, BTK, G6PD, MEFV, EGR1, CCL17, SAA1, ITGA5, SYT17, AMMECR1L, CARD11, CXCL1

Column: CTM2-11-e453-s001.docx-2-IRGP2
Caption: 1 we collected 1235 BCa patients from nine independent cohorts across different platforms (Tables **S1**)  Supporting Information  Click here for additional data file
Genes (27): IL1A, SYT17, EOMES, MAP2K1, MR1, PBK, IL4R, IL15, DPP4, THY1, RRAD, CNOT4, NFKB1, IL1R1, CEACAM1, ST6GAL1, TGFB1, TLR4, SERPINB2, VEGFC, PDGFC, MST1R, CD96, CD247, MAGEC2, MARCO, PVR
